Paper: PMC6802215 (part 1 of 2)
Source: Rummagene, which extracts columns of genes from supplementary tables. Genes are given as human symbols even where the study used another organism, and not in the table's order.

Column: 41467_2019_12721_MOESM16_ESM.xlsx-Norm_RNA-seqs_PCHi-C-Unnamed_1
Caption: Supplementary Data 12
Genes (1768): AAK1, ABCA3, ABCB8, ABCB9, ABCF2, ABHD10, ABHD11, ABHD17C, ABHD4, ACAA1, ACAA2, ACADVL, ACAP1, ACBD4, ACER2, ACIN1, ACKR5, ACP6, ACTL6A, ACTR1A, ACTR2, ACTR3C, ACVR2A, ACVR2B, ADA2, ADAM15, ADAP1, ADAR, ADCK1, ADCY4, ADD2, ADGRD2, ADGRF3, ADIPOR1, ADK, ADO, ADORA1, ADPGK, ADRM1, AFTPH, AGAP3, AGAP5, AGMO, AGO2, AGTRAP, AHCYL2, AHSA1, AJUBA, AKAP5, AKAP6, AKIRIN2, ALKBH1, ALOX12, ALOX12B, ALOX15B, ALOXE3, AMDHD2, ANGEL1, ANGPTL7, ANK2, ANKRD52, ANKS1A, ANTXR1, ANXA13, ANXA4, ANXA7, AOC1, AOPEP, AOX1, AP1G2, AP3M1, APH1B, APOF, AQP10, ARFGAP1, ARHGAP10, ARHGAP26, ARHGAP27, ARHGAP32, ARHGAP44, ARHGAP5, ARHGAP9, ARHGEF15, ARHGEF25, ARIH1, ARL17A, ARL17B, ARL3, ARL6IP4, ARL8A, ARMC12, ARMH3, ARPC5L, ARRDC4, ARSJ, AS3MT, ASAH1, ASB10, ASF1A, ASGR1, ASGR2, ASH1L, ASIC3, ASPRV1, ASXL2, ASZ1, ATAD2, ATF2, ATG3, ATG9B, ATOH8, ATP1A1, ATP1B2, ATP2B4, ATP5F1B, ATP5MC3, ATP5MK, ATP5PB, ATP5PO, ATP6V0A2, ATP6V0C, ATP6V0E1, ATP6V1E1, ATP6V1F, ATP8B2, ATXN1, AURKB, AVPR1B, B3GALT4, B3GNT2, B4GALNT1, BACC1, BAIAP3, BAK1, BANK1, BARX1, BARX2, BAZ1A, BAZ2A, BBS10, BBS4, BCAP29, BCAT1, BCL11A, BCL2A1, BCL2L13, BCL2L2, BCL6B, BCL9, BDH1, BDH2, BEST3, BHLHE23, BHLHE41, BICD1, BID, BIN3, BIRC7, BLID, BLOC1S1, BLTP3A, BLZF1, BMP1, BMP2, BNIP1, BNIP5, BOD1, BORCS6, BORCS7, BRD8, BRICD5, BRPF3, BTF3L4, BTG2, BTLA, BTRC, BUD23, BZW1, C12orf71, C14orf119, C14orf93, C18orf32, C1QL1, C1QTNF8, C1orf162, C1orf185, C22orf39, C2orf42, C2orf68, C2orf69, C3orf52, C5orf47, C6orf163, C6orf89, C8orf58, C8orf76, CA12, CABLES2, CACNA1H, CALHM1, CALHM2, CALHM3, CALU, CAMK2D, CAMK2G, CAND2, CAP2, CAPG, CAPS2, CAPZA1, CAPZA2, CARMIL3, CASKIN1, CASP10, CASP8, CASQ2, CASZ1, CAV1, CAV2, CBLL1, CCAR2, CCDC112, CCDC136, CCDC141, CCDC154, CCDC167, CCDC181, CCDC33, CCDC71L, CCDC80, CCDC92, CCNF, CCR8, CCT2, CCT4, CD2, CD200, CD200R1L, CD207, CD276, CD58, CD63, CD68, CD8A, CD8B, CD96, CDC23, CDC25C, CDC45, CDH24, CDH4, CDK18, CDK2, CDK2AP1, CDK5, CDKN1A, CDKN2C, CEBPE, CECR2, CEMIP, CEMP1, CENPA, CENPE, CENPS, CEP19, CEP44, CEP68, CEP85L, CEPT1, CFAP141, CFAP161, CFAP43, CFAP58, CFAP70, CFI, CFL2, CFLAR, CFTR, CGA, CHCHD1, CHD1L, CHD3, CHGB, CHI3L1, CHI3L2, CHIA, CHIT1, CHLSN, CHMP3, CHMP4A, CHN1, CHPF2, CHRAC1, CHRNA1, CHRNA4, CHRNB1, CHRNB2, CHURC1, CIAO2A, CIB4, CIDEB, CIMAP3, CIMIP2C, CIPC, CIROZ, CIRSR, CISD2, CKS1B, CLCN7, CLDN3, CLDN4, CLDN5, CLDN7, CLEC10A, CLEC4F, CLIC6, CLIP2, CLK1, CLK2, CLNK, CLPS, CLPSL1, CLPSL2, CLSTN1, CLTCL1, CLVS2, CMTM5, CMTR1, CNNM2, CNOT2, CNOT7, CNPY2, CNR1, CNTN2, CNTROB, COG5, COL17A1, COL20A1, COL9A3, COMMD1, COMTD1, COQ10A, CORT, COX19, COXFA4L2, CPEB4, CPM, CPNE5, CPNE6, CPSF6, CPVL, CRAMP1, CREB3L4, CREB5, CREBRF, CRHR1, CRLS1, CRTC2, CRYGN, CS, CSNK1G1, CSRNP1, CSRP3, CTC1, CTDNEP1, CTDSPL, CTIF, CTNNA1, CTNNBIP1, CTSE, CTTNBP2NL, CUEDC2, CUTA, CX3CR1, CYB5D1, CYB5R1, CYP11A1, CYP17A1, CYP2W1, DAD1, DAP3, DAPK2, DAXX, DBX1, DCAF11, DCAKD, DCBLD1, DCST1, DCST2, DCTN2, DDIT3, DDX20, DDX55, DEFB131A, DEK, DEMA1, DENND1A, DENND2D, DENND3, DENND4B, DENND4C, DERL1, DFFA, DGCR2, DGCR6, DGKA, DGKB, DHODH, DHRS1, DHRS2, DHRS4, DHRS4L2, DHX38, DIDO1, DISP3, DLD, DLEC1, DLG1, DLG4, DMRTA2, DMTN, DNAAF5, DNAH10, DNAH2, DNAH9, DNAI7, DNAJC14, DNAJC27, DNAJC9, DNASE1L2, DNM1L, DNMT3A, DOK2, DPCD, DPM3, DPYSL5, DRAM2, DRAXIN, DRC1, DRD5, DSTYK, DTNB, DTNBP1, DTX3, DUS4L, DUSP1, DVL2, DYM, DYNLT2B, E2F8, E4F1, EAPP, ECD, ECI1, EDNRA, EEF1A2, EFNA1, EFNA3, EFNA4, EFNB3, EFR3B, EFS, EGF, EGLN3, EGR1, EGR2, EGR3, EIF2B1, EIF4A1, EIF4H, EIF5A, ELAC2, ELAVL4, ELFN1, ELK4, ELMOD3, ELN, ELOB, ELOVL3, ELOVL6, ELP5, EMC9, EME2, ENPEP, ENTREP3, EPC2, EPS15, ERBB3, ERGIC1, ESR2, ESRRB, ESS2, ESYT1, ETF1, ETFRF1, ETS1, ETV1, ETV7, EXOG, EXOSC10, EYA4, F5, FABP7, FAF1, FAH, FAHD1, FAM13B, FAM149B1, FAM161A, FAM162B, FAM184A, FAM20C, FAM53C, FAM8A1, FAM91A1, FANCC, FASTK, FBLN2, FBP1, FBP2, FBXL15, FBXL22, FBXO2, FBXO32, FBXO39, FBXO44, FBXO45, FBXO6, FBXO8, FBXW4, FDPS, FER1L6, FERMT1, FGD2, FGD4, FGF1, FGF11, FGF17, FGF8, FGFR1OP2, FGL1, FHIP2B, FIGLA, FIRRM, FITM1, FKBP5, FKBP7, FLACC1, FLAD1, FLI1, FLNC, FLYWCH1, FLYWCH2, FMNL1, FMO1, FMO2, FMO3, FMO4, FMO5, FMOD, FNTB, FOCAD, FRS2, FTCDNL1, FXR2, FYTTD1, GABARAP, GALNT7, GALNTL5, GALNTL6, GAPVD1, GAR1, GAREM2, GARIN1A, GARIN1B, GATA5, GATAD2B, GBA1, GBF1, GBX1, GCSAM, GDF11, GET4, GFER, GFPT1, GFRA2, GFRA3, GGCX, GID8, GIMAP1, GIMAP2, GIMAP4, GIMAP5, GIMAP6, GIMAP7, GIMAP8, GINM1, GJA1, GJA8, GJB7, GKN1, GKN2, GLCE, GLI1, GLIPR1, GLIPR1L1, GLIPR1L2, GLS2, GMCL1, GMPR, GMPR2, GNB4, GNLY, GNPTG, GOLGA1, GOLGA6A, GOLGA6B, GON4L, GOPC, GORAB, GORASP1, GOSR2, GPATCH2L, GPCPD1, GPER1, GPHB5, GPHRB, GPR146, GPR155, GPR157, GPR20, GPR22, GPR37L1, GPRC6A, GPS2, GPX2, GRIK4, GRM4, GSC2, GSTO1, GSTO2, GSTZ1, GTF2H3, GTF2IRD1, GTF2IRD2, GTF2IRD2B, GUCY2D, H6PD, HACD4, HADHA, HADHB, HAGH, HAND2, HAX1, HBP1, HCN3, HCN4, HDAC11, HDHD5, HERC1, HES7, HEXA, HEXIM1, HEXIM2, HIBADH, HIGD2B, HILPDA, HIRA, HMGA1, HMGB2, HMHB1, HNRNPA0, HP, HPGD, HPR, HPS6, HR, HRH3, HS3ST3A1, HS3ST6, HSD17B6, HSF2, HSPA2, HSPA5, HSPA9, HTATIP2, HTR1E, HYCC2, IFNA10, IFNA16, IFNA17, IFNA21, IFNA4, IFNA7, IFNB1, IFNW1, IFT140, IFT43, IFT70A, IFT70B, IGF1R, IGFALS, IGSF3, IKZF4, IL16, IL23A, IL25, IL6R, ILRUN, IMMT, IMPDH1, INA, INHBC, INHBE, INSM2, INSYN1, INTS1, INTS13, IP6K3, IPO4, IQSEC1, IRAG2, IRF2BPL, IRF5, IRF9, ISLR, ISLR2, ISM2, ITGA7, ITGA9, ITPR2, ITPR3, ITPRIP, ITSN1, JARID2, JAZF1, JMJD1C, JPH4, JPT2, JTB, KANSL1, KATNA1, KAZALD1, KBTBD8, KCNAB3, KCNC2, KCND3, KCNE1, KCNE2, KCNH2, KCNIP2, KCNJ1, KCNJ16, KCNJ2, KCNJ5, KCNK3, KCNMA1, KCNMB2, KCNMB3, KCNMB4, KCNN2, KCNN3, KCNQ2, KCP, KCTD11, KCTD16, KCTD18, KCTD20, KCTD5, KDM1B, KDM3A, KDM3B, KDM5B, KDM6B, KHDRBS3, KIAA0753, KIF13A, KIF18B, KIF1B, KIF20A, KIF23, KIF3C, KIF5A, KIF5C, KIFAP3, KIFC1, KLF4, KLHDC8A, KLHL12, KLHL3, KLHL38, KMT5A, KPNA5, KRABD2, KRAS, KREMEN2, KRR1, KRTCAP2, KTI12, LACTB, LAMB1, LAMB4, LARP6, LARP7, LAT2, LATS1, LAX1, LBX1, LDB1, LEMD1, LEMD2, LENEP, LEP, LGALSL, LGI3, LGR6, LHFPL5, LHX2, LHX5, LIMK1, LIPG, LMF1, LMNTD1, LOXL1, LRIF1, LRIG1, LRIT3, LRMDA, LRP1, LRP10, LRP11, LRRC10, LRRC28, LRRC37A, LRRC37A2, LRRC4, LRRC49, LRRC61, LRRC74A, LRRN4, LRRTM2, LSM14B, LTAP1, LTB4R, LTB4R2, LYSMD4, LYZ, LZIC, LZTS2, MAB21L3, MAD1L1, MAD2L2, MAFK, MAGI1, MAIP1, MAN1A1, MANBA, MAP2K4, MAP2K6, MAP3K14, MAPK13, MAPK14, MAPK8IP3, MAPT, MASP2, MAT2A, MAX, MBD5, MBD6, MCC, MCM8, MCM9, MCU, MDGA1, MDM2, MDP1, MED21, MED31, MEF2A, MEIOB, MELTF, MESD, MET, METTL18, METTL27, METTL2B, MFN1, MICAL3, MICALL2, MICU3, MINAR1, MIP, MIPEP, MKRN2, MLLT3, MLN, MLST8, MMP14, MMP19, MOBP, MOV10, MOXD1, MPDU1, MPHOSPH9, MRGBP, MRGPRX2, MROH5, MROH9, MRPL35, MRPL40, MRPL43, MRPL47, MRPL52, MRPS16, MRPS34, MRPS6, MSRB1, MSS51, MSTO1, MTCH1, MTG2, MTHFD1, MTHFS, MTMR7, MTOR, MTRFR, MTSS1, MTUS1, MTX1, MUC1, MUC4, MXD1, MYBPH, MYD88, MYH10, MYH6, MYH7, MYL6, MYL6B, MYLIP, MYO1A, MYO5B, MYOC, MYOCD, MYOG, MYOT, MYOZ1, MYRFL, NAA38, NAB2, NABP2, NACA, NAMPT, NAP1L1, NAT1, NAT2, NAV2, NCBP2, NCF1, NCOR2, NDEL1, NDST2, NDUFB10, NDUFB3, NDUFB5, NDUFB9, NECTIN3, NEDD8, NEK6, NELL1, NEMP1, NEO1, NEURL1, NEURL1B, NEURL4, NEUROG2, NFASC, NFATC4, NFKB1, NFKB2, NFKBIA, NFRKB, NFU1, NGB, NGDN, NGF, NHERF2, NHLH2, NHLRC1, NIF3L1, NKAIN4, NKIRAS1, NKX2-5, NLGN2, NME3, NME5, NME7, NMNAT1, NMT1, NOLC1, NOP9, NOS3, NOXO1, NOXRED1, NPAS3, NPM2, NPM3, NPTN, NPW, NR1D2, NR3C1, NR3C2, NR5A1, NR6A1, NRBF2, NRCAM, NRDC, NRF1, NRL, NRROS, NSF, NSG2, NSMCE2, NT5C2, NTAQ1, NTHL1, NTMT2, NTN3, NTSR1, NUAK2, NUB1, NUBP2, NUBPL, NUCKS1, NUDT13, NUP107, NUP153, NUP210, NUP210L, NUP43, NUS1, NUTM2F, NXPH4, NYNRIN, ODF4, OGA, OGFOD2, OGFR, OIT3, OLA1, OLFML2A, OPN1SW, OPTC, ORC2, ORC3, ORC4, ORMDL2, OS9, OSBPL2, OSBPL6, OSBPL8, OSBPL9, OTOF, OVGP1, OXA1L, OXSR1, P4HA1, PA2G4, PABPN1, PACSIN1, PAK2, PAN2, PAPOLG, PAQR5, PBXIP1, PCBP1, PCGF6, PCK2, PCLAF, PCM1, PCMT1, PCYOX1, PCYT1A, PDCD11, PDE11A, PDGFA, PDGFRL, PDLIM2, PDPK1, PDZD7, PEBP4, PELI1, PEX13, PEX14, PEX26, PEX5L, PFAS, PGD, PGGT1B, PGP, PGPEP1L, PHF1, PHF23, PHLDA1, PHLDB2, PHYHIP, PI16, PIGX, PIGZ, PIK3CA, PIK3CD, PIK3CG, PIM1, PIP4K2C, PITPNM2, PITPNM3, PITX2, PITX3, PIWIL2, PJVK, PKD2L2, PKIB, PKLR, PKP2, PLA2G12B, PLAU, PLBD2, PLCD1, PLCD3, PLCXD2, PLEKHA3, PLEKHG3, PLGLB1, PLN, PLSCR3, PM20D1, PMEL, PMFBP1, PML, PMVK, PNPLA1, POFUT4, POLL, POLR1A, POLR2A, POLR3D, POMC, POMT2, PPARG, PPDPF, PPFIA4, PPIB, PPIL1, PPIL3, PPIL4, PPM1J, PPP1R12B, PPP1R36, PPP1R3E, PPP2R3C, PPP2R5E, PPP3CB, PPP3CC, PPP6C, PPRC1, PRELP, PRIM1, PRKAB2, PRKAG2, PRKAR1B, PRKAR2B, PRKRA, PRMT3, PRMT5, PRMT9, PRODH, PRORP, PRRC2C, PRRT4, PRRX1, PRSS21, PRSS22, PRSS27, PRSS33, PSD, PSD3, PSMA6, PSMA7, PSMB11, PSMB5, PSMB7, PSME1, PSMG3, PTCD3, PTCH1, PTGES3, PTK2, PTP4A3, PTPDC1, PTPN7, PTPRB, PTPRR, PTX4, PUS10, PXT1, PYGO2, PYM1, R3HDM2, RAB10, RAB13, RAB15, RAB1A, RAB26, RAB29, RAB3B, RAB3IP, RAB5B, RAB8B, RABEPK, RABGGTA, RABIF, RAD23B, RAET1E, RAET1G, RAET1L, RAF1, RALGAPA1, RANGRF, RAP1A, RARB, RARRES2, RARS2, RASSF8, RBBP5, RBBP8NL, RBM19, RBM23, RBM24, RBM28, RBM45, RBMS2, RBP7, RCAN1, RDH16, RDH5, REC114, REC8, REEP1, REEP2, REEP3, REEP4, REL, REM2, REPIN1, RESF1, RFC2, RFX6, RGL2, RGPD1, RHEB, RHOC, RHOJ, RILPL1, RILPL2, RIPK3, RMND5A, RNASEK, RNF103, RNF11, RNF139, RNF144B, RNF151, RNF168, RNF181, RNF212B, RNF222, RNF227, RNF31, RNF41, RNF8, RNPS1, ROS1, RPEL1, RPL15, RPL26, RPL26L1, RPL32, RPL35, RPL3L, RPL41, RPLP1, RPS10, RPS12, RPS18, RPS2, RPS21, RPS26, RPS27, RPS27L, RPS6, RPSA, RRH, RSPH4A, RUBCN, RUMY1, RUNX1, RUSC1, RWDD1, SACK1A, SACS, SAMD15, SAMD8, SANBR, SAP30, SARNP, SASH1, SAT2, SATB2, SC5D, SCAI, SCAMP3, SCARB1, SCN10A, SCN11A, SCN5A, SCRG1, SCRN3, SCUBE3, SCYL3, SDR9C7, SDS, SDSL, SEC24C, SELE, SELENOI, SELL, SELP, SEMA4G, SENP3, SENP5, SERINC1, SERTAD2, SESTD1, SFR1, SFTPB, SFTPC, SFXN2, SFXN3, SGCG, SGO2, SGPP1, SH2D6, SH3PXD2A, SH3PXD2B, SHBG, SHC1, SHE, SHLD1, SHMT2, SIKE1, SIL1, SLC13A5, SLC16A1, SLC16A11, SLC16A13, SLC17A9, SLC18B1, SLC19A2, SLC1A4, SLC22A13, SLC22A14, SLC22A15, SLC22A17, SLC24A2, SLC25A1, SLC25A18, SLC25A26, SLC25A33, SLC25A35, SLC25A38, SLC26A3, SLC26A4, SLC26A8, SLC26A9, SLC2A12, SLC2A4, SLC2A9, SLC35A1, SLC35A5, SLC35E3, SLC35F1, SLC35F6, SLC35G6, SLC39A1, SLC39A14, SLC39A5, SLC39A8, SLC41A1, SLC45A3, SLC45A4, SLC4A2, SLC50A1, SLC51A, SLC5A3, SLC60A1, SLC68A1, SLC6A5, SLC71A2, SLC7A2, SLC7A7, SLC7A8, SLC8B1, SLC9B1, SLC9B2, SLC9C1, SLCO4A1, SLF2, SLIRP, SLK, SMAD7, SMARCC2, SMARCD3, SMCO1, SMIM11, SMIM29, SMIM34, SMIM8, SMO, SMPDL3A, SND1, SNRNP27, SNRNP35, SNRPC, SNRPE, SNRPG, SNW1, SNX1, SNX22, SNX6, SORBS3, SORL1, SOX15, SOX5, SOX8, SP3, SP9, SPACA1, SPATA32, SPATS2L, SPDEF, SPEM1, SPEM2, SPOCK1, SPPL2C, SPRED2, SPRY4, SPRYD4, SPSB1, SPSB3, SPTLC2, SPTSSA, SQLE, SRM, SRP54, SRPK1, SRRM2, SRSF3, SS18L1, SSPN, SSTR5, ST3GAL5, ST7L, STAC3, STARD5, STAT2, STAT6, STC2, STH, STK38, STMND1, STN1, STOML1, STRA6, STRIP2, STX1A, STX7, SUCLG2, SUFU, SUMO4, SUN1, SUOX, SYCP1, SYN2, SYNE2, SYNGR3, SYNM, SYNPO2L, SYT10, SYT11, SYT2, TAAR1, TAAR2, TAAR5, TAAR6, TAAR8, TAAR9, TAB2, TAC3, TACR3, TAF11, TAF4, TAF5, TAFA3, TAGLN3, TAMM41, TAPBP, TARDBP, TAX1BP1, TBC1D21, TBC1D22B, TBC1D24, TBC1D31, TBC1D32, TBCEL, TBL3, TBPL1, TBX3, TBX5, TCF21, TCFL5, TCP11, TCTN2, TDRD10, TECTA, TEDC2, TEKT1, TELO2, TES, TFEC, TFRC, TGFA, TGFB3, TGM1, THAP10, THBS3, THRB, THSD4, THTPA, TIA1, TIMCC, TIMELESS, TIMP4, TINF2, TLE3, TLN2, TLNRD1, TLX1, TM4SF19, TM7SF3, TM9SF1, TMC3, TMCC2, TMED2, TMED3, TMED8, TMEM102, TMEM107, TMEM121B, TMEM150A, TMEM17, TMEM176A, TMEM176B, TMEM183A, TMEM184A, TMEM184C, TMEM201, TMEM202, TMEM204, TMEM217, TMEM256, TMEM270, TMEM40, TMEM45B, TMEM63C, TMEM65, TMEM81, TMEM88, TMEM95, TMPRSS7, TMUB1, TNFRSF19, TNFSF12, TNFSF12-TNFSF13, TNFSF13, TNK1, TNK2, TNPO3, TP53, TP53AIP1, TPM1, TPM3, TPMT, TPSAB1, TPSB2, TPSD1, TPSG1, TRAF7, TRAPPC1, TRAPPC9, TRIB1, TRIL, TRIM36, TRIM46, TRIM73, TRIM8, TRIP4, TRMT6, TSC2, TSEN2, TSHB, TSPAN2, TSPAN33, TSR3, TSSK1B, TSSK2, TSSK4, TTC23, TTC39A, TTN, TUBA8, TWNK, TXNDC12, TXNDC17, TXNL4B, TYW2, TYW5, UACA, UBAP2L, UBASH3B, UBC, UBE2D3, UBE2E1, UBE2E2, UBE2I, UBE2Q1, UBE2T, UBE4B, UBIAD1, UBTD2, UBXN7, UFD1, ULBP1, ULBP2, ULBP3, UNCX, UNKL, UQCC2, UQCC4, USP13, USP17L10, USP17L11, USP17L12, USP17L13, USP17L15, USP17L17, USP17L18, USP17L19, USP17L20, USP17L21, USP17L22, USP17L24, USP17L25, USP17L26, USP17L27, USP17L28, USP17L29, USP17L30, USP17L5, USP18, USP3, USP34, USP39, USP54, UST, VAMP2, VAMP5, VAMP8, VANGL1, VASH1, VCL, VDAC2, VGLL2, VILL, VIPAS39, VNN1, VNN2, VPS37A, WASHC5, WBP1L, WDR1, WDR38, WDR48, WDR53, WDR77, WDR86, WDR89, WIPF1, WNT2, WNT2B, WNT8A, WNT9B, WRAP53, XAF1, XIRP1, XPO1, XPO7, XYLB, YARS2, YBX2, YEATS4, YIPF5, YTHDC2, YTHDF1, YY1AP1, ZBED2, ZBED6, ZBTB1, ZBTB22, ZBTB25, ZBTB39, ZBTB4, ZBTB7B, ZBTB7C, ZBTB9, ZC3H10, ZC3H11A, ZC3H12D, ZDHHC13, ZDHHC17, ZDHHC19, ZDHHC2, ZDHHC22, ZFAND2A, ZFAND6, ZFAT, ZFHX3, ZG16B, ZGRF1, ZHX1, ZHX2, ZMAT3, ZNF169, ZNF18, ZNF292, ZNF365, ZNF385B, ZNF462, ZNF503, ZNF518B, ZNF572, ZNF598, ZNF609, ZNF639, ZNF664, ZNF76, ZNF775, ZSWIM8, ZUP1

Column: 41467_2019_12721_MOESM16_ESM.xlsx-Norm_RNA-seqs_PCHi-C-Unnamed_2
Caption: Supplementary Data 12
Genes (1741): AAK1, ABCA3, ABCB8, ABCB9, ABCF2, ABHD10, ABHD11, ABHD17C, ABHD4, ACAA1, ACAA2, ACADVL, ACAP1, ACBD4, ACER2, ACIN1, ACKR5, ACP6, ACTL6A, ACTR1A, ACTR2, ACTR3C, ACVR2A, ACVR2B, ADA2, ADAM15, ADAP1, ADAR, ADCK1, ADCY4, ADD2, ADGRD2, ADGRF3, ADIPOR1, ADK, ADO, ADORA1, ADPGK, ADRM1, AFTPH, AGAP3, AGAP5, AGMO, AGO2, AGTRAP, AHCYL2, AHSA1, AJUBA, AKAP5, AKAP6, AKIRIN2, ALKBH1, ALOX12, ALOX12B, ALOX15B, ALOXE3, AMDHD2, ANGEL1, ANGPTL7, ANK2, ANKRD52, ANKS1A, ANTXR1, ANXA13, ANXA4, ANXA7, AOPEP, AOX1, AP1G2, AP3M1, APH1B, APOF, AQP10, ARFGAP1, ARHGAP10, ARHGAP26, ARHGAP27, ARHGAP32, ARHGAP44, ARHGAP5, ARHGAP9, ARHGEF15, ARHGEF25, ARIH1, ARL17A, ARL17B, ARL3, ARL6IP4, ARL8A, ARMC12, ARMH3, ARPC5L, ARRDC4, ARSJ, AS3MT, ASAH1, ASB10, ASF1A, ASGR1, ASGR2, ASH1L, ASIC3, ASPRV1, ASXL2, ASZ1, ATAD2, ATF2, ATG3, ATG9B, ATOH8, ATP1A1, ATP1B2, ATP2B4, ATP5F1B, ATP5MC3, ATP5MK, ATP5PB, ATP5PO, ATP6V0A2, ATP6V0C, ATP6V0E1, ATP6V1E1, ATP6V1F, ATP8B2, ATXN1, AURKB, AVPR1B, B3GALT4, B3GNT2, B4GALNT1, BACC1, BAIAP3, BAK1, BANK1, BARX1, BARX2, BAZ1A, BAZ2A, BBS10, BBS4, BCAP29, BCAT1, BCL11A, BCL2A1, BCL2L13, BCL2L2, BCL6B, BCL9, BDH1, BDH2, BEST3, BHLHE23, BHLHE41, BICD1, BID, BIN3, BIRC7, BLID, BLOC1S1, BLTP3A, BLZF1, BMP1, BMP2, BNIP1, BNIP5, BOD1, BORCS6, BORCS7, BRD8, BRICD5, BRPF3, BTF3L4, BTG2, BTLA, BTRC, BUD23, BZW1, C12orf71, C14orf119, C14orf93, C18orf32, C1QL1, C1QTNF8, C1orf162, C1orf185, C22orf39, C2orf42, C2orf68, C2orf69, C3orf52, C5orf47, C6orf163, C6orf89, C8orf58, C8orf76, CA12, CABLES2, CACNA1H, CALHM1, CALHM2, CALHM3, CALU, CAMK2D, CAMK2G, CAND2, CAP2, CAPG, CAPS2, CAPZA1, CAPZA2, CARMIL3, CASKIN1, CASP10, CASP8, CASQ2, CASZ1, CAV1, CAV2, CBLL1, CCAR2, CCDC112, CCDC136, CCDC141, CCDC154, CCDC167, CCDC181, CCDC33, CCDC71L, CCDC80, CCDC92, CCNF, CCR8, CCT2, CCT4, CD2, CD200, CD200R1L, CD207, CD276, CD58, CD63, CD68, CD8A, CD8B, CD96, CDC23, CDC25C, CDC45, CDH24, CDH4, CDK18, CDK2, CDK2AP1, CDK5, CDKN1A, CDKN2C, CEBPE, CECR2, CEMIP, CEMP1, CENPA, CENPE, CEP19, CEP44, CEP68, CEP85L, CEPT1, CFAP141, CFAP161, CFAP206, CFAP43, CFAP58, CFAP70, CFI, CFL2, CFLAR, CFTR, CGA, CHCHD1, CHD1L, CHD3, CHGB, CHI3L1, CHI3L2, CHIA, CHIT1, CHLSN, CHMP3, CHMP4A, CHN1, CHPF2, CHRAC1, CHRNA1, CHRNA4, CHRNB1, CHRNB2, CHURC1, CIAO2A, CIB4, CIDEB, CIMAP3, CIMIP2C, CIPC, CIROZ, CIRSR, CISD2, CKS1B, CLCN7, CLDN3, CLDN4, CLDN5, CLDN7, CLEC10A, CLEC4F, CLIC6, CLIP2, CLK1, CLK2, CLNK, CLPS, CLPSL1, CLPSL2, CLSTN1, CLTCL1, CLVS2, CMTM5, CMTR1, CNNM2, CNOT2, CNOT7, CNPY2, CNR1, CNTN2, CNTROB, COG5, COL17A1, COL20A1, COL9A3, COMMD1, COMTD1, COQ10A, CORT, COX19, COXFA4L2, CPEB4, CPM, CPNE5, CPNE6, CPSF6, CPVL, CRAMP1, CREB3L4, CREB5, CREBRF, CRHR1, CRLS1, CRTC2, CRYGN, CS, CSNK1G1, CSRNP1, CSRP3, CTC1, CTDNEP1, CTDSPL, CTIF, CTNNA1, CTNNBIP1, CTSE, CTTNBP2NL, CUEDC2, CUTA, CX3CR1, CYB5D1, CYB5R1, CYP11A1, CYP17A1, CYP2W1, DAD1, DAP3, DAPK2, DAXX, DBX1, DCAF11, DCAKD, DCBLD1, DCST1, DCST2, DCTN2, DDIT3, DDX20, DDX55, DEFB131A, DEK, DEMA1, DENND1A, DENND2D, DENND3, DENND4B, DENND4C, DERL1, DFFA, DGCR2, DGCR6, DGKA, DGKB, DHODH, DHRS1, DHRS2, DHRS4, DHRS4L2, DHX38, DIDO1, DISP3, DLD, DLEC1, DLG1, DLG4, DMRTA2, DMTN, DNAAF5, DNAH10, DNAH2, DNAH9, DNAI7, DNAJC14, DNAJC27, DNAJC9, DNASE1L2, DNM1L, DNMT3A, DOK2, DPCD, DPM3, DPYSL5, DRAM2, DRAXIN, DRC1, DRD5, DSTYK, DTNB, DTNBP1, DTX3, DUS4L, DUSP1, DVL2, DYM, DYNLT2B, E2F8, E4F1, EAPP, ECD, ECI1, EDNRA, EEF1A2, EFNA1, EFNA3, EFNA4, EFNB3, EFR3B, EFS, EGF, EGLN3, EGR1, EGR2, EGR3, EIF2B1, EIF4A1, EIF4H, EIF5A, ELAC2, ELAVL4, ELFN1, ELK4, ELMOD3, ELN, ELOB, ELOVL3, ELOVL6, ELP5, EMC9, EME2, ENPEP, ENTREP3, EPC2, EPS15, ERBB3, ERGIC1, ESR2, ESRRB, ESS2, ESYT1, ETF1, ETFRF1, ETS1, ETV1, ETV7, EXOG, EXOSC10, EYA4, F5, FABP7, FAF1, FAH, FAHD1, FAM13B, FAM149B1, FAM161A, FAM162B, FAM184A, FAM20C, FAM53C, FAM8A1, FAM91A1, FANCC, FASTK, FBLN2, FBP1, FBP2, FBXL15, FBXL22, FBXO2, FBXO32, FBXO39, FBXO44, FBXO45, FBXO6, FBXO8, FBXW4, FDPS, FER1L6, FERMT1, FGD2, FGD4, FGF1, FGF11, FGF17, FGF8, FGFR1OP2, FGL1, FHIP2B, FIGLA, FIRRM, FITM1, FKBP5, FKBP7, FLACC1, FLAD1, FLI1, FLNC, FLYWCH1, FLYWCH2, FMNL1, FMO1, FMO2, FMO3, FMO4, FMO5, FMOD, FNTB, FOCAD, FRS2, FXR2, FYTTD1, GABARAP, GALNT7, GALNTL5, GALNTL6, GAPVD1, GAR1, GAREM2, GARIN1A, GARIN1B, GATA5, GATAD2B, GBA1, GBF1, GBX1, GCSAM, GDF11, GET4, GFER, GFPT1, GFRA2, GFRA3, GGCX, GID8, GIMAP1, GIMAP2, GIMAP4, GIMAP5, GIMAP6, GIMAP7, GIMAP8, GINM1, GJA1, GJA8, GJB7, GKN1, GKN2, GLCE, GLI1, GLIPR1, GLIPR1L1, GLIPR1L2, GLS2, GMCL1, GMPR, GMPR2, GNB4, GNLY, GNPTG, GOLGA1, GOLGA6A, GOLGA6B, GON4L, GOPC, GORAB, GORASP1, GOSR2, GPATCH2L, GPCPD1, GPER1, GPHB5, GPHRB, GPR146, GPR155, GPR157, GPR20, GPR22, GPR37L1, GPRC6A, GPS2, GPX2, GRIK4, GRM4, GSC2, GSTO1, GSTO2, GSTZ1, GTF2H3, GTF2IRD1, GTF2IRD2, GTF2IRD2B, GUCY2D, H6PD, HACD4, HADHA, HADHB, HAGH, HAND2, HAX1, HBP1, HCN3, HCN4, HDAC11, HDHD5, HERC1, HES7, HEXA, HEXIM1, HEXIM2, HIBADH, HIGD2B, HILPDA, HIRA, HMGA1, HMGB2, HMHB1, HNRNPA0, HOMEZ, HP, HPGD, HPR, HPS6, HR, HRH3, HS3ST3A1, HS3ST6, HSD17B6, HSF2, HSPA2, HSPA5, HSPA9, HTATIP2, HTR1E, HYCC2, IFNA10, IFNA16, IFNA17, IFNA21, IFNA4, IFNA7, IFNB1, IFNW1, IFT140, IFT43, IFT70A, IGF1R, IGFALS, IGSF3, IKZF4, IL16, IL23A, IL25, IL6R, ILRUN, IMMT, IMPDH1, INA, INHBC, INHBE, INSM2, INSYN1, INTS1, INTS13, IP6K3, IPO4, IQSEC1, IRAG2, IRF2BPL, IRF5, IRF9, ISLR, ISLR2, ISM2, ITGA7, ITGA9, ITPR2, ITPR3, ITPRIP, ITSN1, JARID2, JAZF1, JMJD1C, JPH4, JTB, KANSL1, KATNA1, KAZALD1, KBTBD8, KCNAB3, KCNC2, KCND3, KCNE1, KCNE2, KCNH2, KCNIP2, KCNJ1, KCNJ16, KCNJ2, KCNJ5, KCNK3, KCNMA1, KCNMB2, KCNMB3, KCNMB4, KCNN2, KCNN3, KCNQ2, KCP, KCTD11, KCTD16, KCTD18, KCTD20, KCTD5, KDM1B, KDM3A, KDM3B, KDM5B, KDM6B, KHDRBS3, KIAA0753, KIF13A, KIF18B, KIF1B, KIF20A, KIF23, KIF3C, KIF5A, KIF5C, KIFAP3, KIFC1, KLF4, KLHDC8A, KLHL12, KLHL3, KLHL38, KMT5A, KPNA5, KRABD2, KRAS, KREMEN2, KRR1, KRTCAP2, KTI12, LACTB, LAMB1, LAMB4, LARP6, LARP7, LAT2, LATS1, LAX1, LBX1, LDB1, LEMD1, LEMD2, LENEP, LEP, LGALSL, LGI3, LGR6, LHFPL5, LHX2, LHX5, LIMK1, LIPG, LMF1, LMNTD1, LOXL1, LRIF1, LRIG1, LRIT3, LRMDA, LRP1, LRP10, LRP11, LRRC10, LRRC28, LRRC37A, LRRC37A2, LRRC4, LRRC49, LRRC61, LRRC74A, LRRN4, LRRTM2, LSM14B, LTAP1, LTB4R, LTB4R2, LYSMD4, LYZ, LZIC, LZTS2, MAB21L3, MAD1L1, MAD2L2, MAFK, MAGI1, MAN1A1, MANBA, MAP2K4, MAP2K6, MAP3K14, MAPK13, MAPK14, MAPK8IP3, MAPT, MASP2, MAT2A, MAX, MBD5, MBD6, MCC, MCM8, MCM9, MCU, MDGA1, MDM2, MDP1, MED21, MED31, MEF2A, MEIOB, MELTF, MESD, MET, METTL18, METTL27, METTL2B, MFN1, MICAL3, MICALL2, MICU3, MINAR1, MIP, MIPEP, MKRN2, MLLT3, MLN, MLST8, MMP14, MMP19, MOBP, MOV10, MOXD1, MPDU1, MPHOSPH9, MRGBP, MRGPRX2, MROH9, MRPL35, MRPL40, MRPL43, MRPL47, MRPL52, MRPS16, MRPS34, MRPS6, MSRB1, MSS51, MSTO1, MTCH1, MTG2, MTHFD1, MTHFS, MTMR7, MTOR, MTRFR, MTSS1, MTUS1, MTX1, MUC1, MUC4, MXD1, MYBPH, MYD88, MYH10, MYH6, MYH7, MYL6, MYL6B, MYLIP, MYO1A, MYO5B, MYOC, MYOCD, MYOG, MYOT, MYOZ1, MYRFL, NAA38, NAB2, NABP2, NACA, NAMPT, NAP1L1, NAT1, NAT2, NAV2, NCBP2, NCF1, NCOR2, NDEL1, NDST2, NDUFB10, NDUFB3, NDUFB5, NDUFB9, NECTIN3, NEDD8, NEK6, NELL1, NEMP1, NEO1, NEURL1, NEURL1B, NEURL4, NEUROG2, NFASC, NFATC4, NFKB1, NFKB2, NFKBIA, NFRKB, NFU1, NGB, NGDN, NGF, NHERF2, NHLH2, NHLRC1, NIF3L1, NKAIN4, NKIRAS1, NKX2-5, NLGN2, NME3, NME5, NME7, NMNAT1, NMT1, NOLC1, NOP9, NOS3, NOXO1, NOXRED1, NPAS3, NPM2, NPM3, NPTN, NPW, NR1D2, NR3C1, NR3C2, NR5A1, NR6A1, NRBF2, NRCAM, NRDC, NRF1, NRL, NRROS, NSF, NSG2, NSMCE2, NT5C2, NTAQ1, NTHL1, NTMT2, NTN3, NTSR1, NUAK2, NUB1, NUBP2, NUBPL, NUCKS1, NUDT13, NUP107, NUP153, NUP210, NUP210L, NUP43, NUS1, NUTM2F, NXPH4, NYNRIN, ODF4, OGA, OGFOD2, OGFR, OIT3, OLA1, OLFML2A, OPN1SW, OPTC, ORC2, ORC3, ORC4, ORMDL2, OS9, OSBPL2, OSBPL6, OSBPL8, OSBPL9, OTOF, OVGP1, OXA1L, OXSR1, P4HA1, PA2G4, PABPN1, PACSIN1, PAK2, PAN2, PAPOLG, PAQR5, PBXIP1, PCBP1, PCGF6, PCK2, PCLAF, PCM1, PCMT1, PCYOX1, PCYT1A, PDCD11, PDE11A, PDGFA, PDGFRL, PDLIM2, PDPK1, PDZD7, PEBP4, PELI1, PEX13, PEX14, PEX26, PEX5L, PFAS, PGD, PGGT1B, PGP, PGPEP1L, PHF1, PHF23, PHLDA1, PHLDB2, PHYHIP, PI16, PIGX, PIGZ, PIK3CA, PIK3CD, PIK3CG, PIM1, PIP4K2C, PITPNM2, PITPNM3, PITX2, PITX3, PIWIL2, PJVK, PKD2L2, PKIB, PKLR, PKP2, PLA2G12B, PLAU, PLBD2, PLCD1, PLCD3, PLCXD2, PLEKHA3, PLEKHG3, PLGLB1, PLN, PLSCR3, PM20D1, PMEL, PMFBP1, PML, PMVK, PNPLA1, POFUT4, POLL, POLR1A, POLR2A, POLR3D, POMC, POMT2, POU5F1B, PPARG, PPDPF, PPFIA4, PPIAL4D, PPIB, PPIL1, PPIL3, PPIL4, PPM1J, PPP1R12B, PPP1R36, PPP1R3E, PPP2R3C, PPP2R5E, PPP3CB, PPP3CC, PPP6C, PPRC1, PRELP, PRIM1, PRKAB2, PRKAG2, PRKAR1B, PRKAR2B, PRKRA, PRMT3, PRMT5, PRMT9, PRODH, PRORP, PRRC2C, PRRT4, PRRX1, PRSS21, PRSS22, PRSS27, PRSS33, PSD, PSD3, PSMA6, PSMA7, PSMB11, PSMB5, PSMB7, PSME1, PSMG3, PTCD3, PTCH1, PTGES3, PTK2, PTP4A3, PTPDC1, PTPN7, PTPRB, PTPRR, PTX4, PUS10, PXT1, PYGO2, PYM1, R3HDM2, RAB10, RAB13, RAB15, RAB1A, RAB26, RAB29, RAB3B, RAB3IP, RAB5B, RAB8B, RABEPK, RABGGTA, RABIF, RAD23B, RAET1E, RAET1G, RAET1L, RAF1, RALGAPA1, RANGRF, RAP1A, RARB, RARRES2, RARS2, RASSF8, RBBP5, RBBP8NL, RBM19, RBM23, RBM24, RBM28, RBM45, RBMS2, RBP7, RCAN1, RDH16, RDH5, REC114, REC8, REEP1, REEP2, REEP3, REEP4, REL, REM2, REPIN1, RESF1, RFC2, RFX6, RGL2, RGPD1, RHEB, RHOC, RHOJ, RILPL1, RILPL2, RIPK3, RMND5A, RNASEK, RNF103, RNF11, RNF139, RNF144B, RNF151, RNF168, RNF181, RNF212B, RNF222, RNF31, RNF41, RNF8, RNPS1, ROS1, RPL15, RPL26, RPL26L1, RPL32, RPL35, RPL3L, RPL41, RPLP1, RPS10, RPS12, RPS18, RPS2, RPS21, RPS26, RPS27, RPS27L, RPS6, RPSA, RRH, RSPH4A, RUBCN, RUMY1, RUNX1, RUSC1, RWDD1, SACK1A, SACS, SAMD15, SAMD8, SANBR, SAP30, SARNP, SASH1, SAT2, SATB2, SC5D, SCAI, SCAMP3, SCARB1, SCN10A, SCN11A, SCN5A, SCRG1, SCRN3, SCUBE3, SCYL3, SDR9C7, SDS, SDSL, SEC24C, SELE, SELENOI, SELL, SELP, SEMA4G, SENP3, SENP5, SERINC1, SERTAD2, SESTD1, SFR1, SFTPB, SFTPC, SFXN2, SFXN3, SGCG, SGO2, SGPP1, SH2D6, SH3PXD2A, SH3PXD2B, SHBG, SHC1, SHE, SHLD1, SHMT2, SIKE1, SIL1, SLC13A5, SLC16A1, SLC16A11, SLC16A13, SLC17A9, SLC18B1, SLC19A2, SLC1A4, SLC22A13, SLC22A14, SLC22A15, SLC22A17, SLC24A2, SLC25A1, SLC25A18, SLC25A26, SLC25A33, SLC25A35, SLC25A38, SLC26A3, SLC26A4, SLC26A8, SLC26A9, SLC2A12, SLC2A4, SLC2A9, SLC35A1, SLC35A5, SLC35E3, SLC35F1, SLC35F6, SLC35G6, SLC39A1, SLC39A14, SLC39A5, SLC39A8, SLC41A1, SLC45A3, SLC45A4, SLC4A2, SLC50A1, SLC5A3, SLC60A1, SLC68A1, SLC6A5, SLC71A2, SLC7A2, SLC7A7, SLC7A8, SLC8B1, SLC9B1, SLC9B2, SLC9C1, SLCO4A1, SLF2, SLIRP, SLK, SMAD7, SMARCC2, SMARCD3, SMCO1, SMIM11, SMIM29, SMIM8, SMO, SMPDL3A, SND1, SNRNP27, SNRNP35, SNRPC, SNRPE, SNRPG, SNW1, SNX1, SNX22, SNX6, SORBS3, SORL1, SOX15, SOX5, SOX8, SP3, SP9, SPACA1, SPATA32, SPATS2L, SPDEF, SPEM1, SPEM2, SPOCK1, SPPL2C, SPRED2, SPRY4, SPRYD4, SPSB1, SPSB3, SPTLC2, SPTSSA, SQLE, SRM, SRP54, SRPK1, SRRM2, SRSF3, SS18L1, SSPN, SSTR5, ST3GAL5, ST7L, STAC3, STARD5, STAT2, STAT6, STC2, STH, STK38, STN1, STOML1, STRA6, STRIP2, STX1A, STX7, SUCLG2, SUFU, SUMO4, SUN1, SUOX, SYCP1, SYN2, SYNE2, SYNGR3, SYNM, SYNPO2L, SYT10, SYT11, SYT2, TAAR1, TAAR2, TAAR5, TAAR6, TAAR8, TAAR9, TAB2, TAC3, TACR3, TAF11, TAF4, TAF5, TAFA3, TAGLN3, TAMM41, TAPBP, TARDBP, TAX1BP1, TBC1D21, TBC1D22B, TBC1D24, TBC1D31, TBC1D32, TBCEL, TBL3, TBPL1, TBX3, TBX5, TCF21, TCFL5, TCP11, TCTN2, TDRD10, TECTA, TEDC2, TEKT1, TELO2, TES, TFEC, TFRC, TGFA, TGFB3, TGM1, THAP10, THBS3, THRB, THSD4, THTPA, TIA1, TIMCC, TIMELESS, TIMP4, TINF2, TLE3, TLN2, TLNRD1, TLX1, TM4SF19, TM7SF3, TM9SF1, TMC3, TMCC2, TMED2, TMED3, TMED8, TMEM102, TMEM107, TMEM121B, TMEM150A, TMEM17, TMEM176A, TMEM176B, TMEM183A, TMEM184A, TMEM184C, TMEM201, TMEM202, TMEM204, TMEM217, TMEM256, TMEM270, TMEM40, TMEM45B, TMEM63C, TMEM65, TMEM81, TMEM88, TMEM95, TMPRSS7, TMUB1, TNFRSF19, TNFSF12, TNFSF12-TNFSF13, TNFSF13, TNK1, TNK2, TNPO3, TP53, TP53AIP1, TPM1, TPM3, TPMT, TPSAB1, TPSB2, TPSD1, TPSG1, TRAF7, TRAPPC1, TRAPPC9, TRIB1, TRIM36, TRIM46, TRIM73, TRIM8, TRIP4, TRMT6, TSC2, TSEN2, TSHB, TSPAN2, TSPAN33, TSR3, TSSK1B, TSSK2, TSSK4, TTC23, TTC39A, TTN, TUBA8, TXNDC12, TXNDC17, TXNL4B, TYW2, TYW5, UACA, UBAP2L, UBASH3B, UBC, UBE2D3, UBE2E1, UBE2E2, UBE2I, UBE2Q1, UBE2T, UBE4B, UBIAD1, UBTD2, UBXN7, UFD1, ULBP1, ULBP2, ULBP3, UNCX, UNKL, UQCC2, UQCC4, USP13, USP17L2, USP17L5, USP18, USP3, USP34, USP39, USP54, UST, VAMP2, VAMP5, VAMP8, VANGL1, VASH1, VCL, VDAC2, VGLL2, VILL, VIPAS39, VNN1, VNN2, VPS37A, WASHC5, WBP1L, WDR1, WDR38, WDR48, WDR53, WDR77, WDR86, WDR89, WIPF1, WNT2, WNT2B, WNT8A, WNT9B, WRAP53, XAF1, XIRP1, XPO1, XPO7, XYLB, YARS2, YBX2, YEATS4, YIPF5, YTHDC2, YTHDF1, YY1AP1, ZBED2, ZBED6, ZBTB1, ZBTB22, ZBTB25, ZBTB39, ZBTB4, ZBTB7B, ZBTB7C, ZBTB9, ZC3H10, ZC3H11A, ZC3H12D, ZDHHC13, ZDHHC17, ZDHHC19, ZDHHC2, ZDHHC22, ZFAND2A, ZFAND6, ZFAT, ZFHX3, ZG16B, ZGRF1, ZHX1, ZHX2, ZMAT3, ZNF169, ZNF18, ZNF292, ZNF365, ZNF385B, ZNF462, ZNF503, ZNF518B, ZNF572, ZNF598, ZNF609, ZNF639, ZNF664, ZNF76, ZNF775, ZSWIM8, ZUP1
